Source: Rummagene, which extracts columns of genes from supplementary tables. Genes are given as human symbols even where the study used another organism, and not in the table's order.

Genes (12): BCL2, CYP19A1, DCC, ERCC1, ERCC5, FGFR2, GSTP1, PIK3CA, SLC19A1, TCF21, TERF2, TERT
Column: 12885_2020_6991_MOESM1_ESM.docx-0-Gene
Caption: EC which include lifestyle, dietary habits, low socio-economic status, poor oral hygiene, and genetics [**1**]  Additional file 1: Supplementary Table 1. Details of the genes selected for the study. Supplementary Table 2. Details and clinical features of the cases and controls of J&K Population. Supplementary Table 3. SNPs and primers associated

Genes (11): BCL2, CYP19A1, DCC, ERCC5, FGFR2, GSTP1, PIK3CA, REV1, TCF21, TERF2, TERT
Column: 12885_2020_Article_6991.nxml--Gene
Caption: This is a case-control study that includes **1**  Association analyses of the variants with Esophageal CancerTCF21CYP19A1TERTERCC5PIK3CAREV1FGFR2GSTP1TERF2DCCBCL2

Paper: PMC7268327
